Paper: PMC12786396 (part 2 of 2)
Source: Rummagene, which extracts columns of genes from supplementary tables. Genes are given as human symbols even where the study used another organism, and not in the table's order.

Column: tvst-15-1-7_s005.xlsx-Table_S7-Table_S7_Validation_of_eQTL_analysis_in_the_Finngen_H7_MYOPIA_cohort; tvst-15-1-7_s005.xlsx-Table_S7-Unnamed_1
Genes (904): NDUFB1 MICU1 SUOX TSTD1 MGME1 NAXD ERAL1 HAGH TIMM10 ELAC2 FXN COQ6 TARS2 ECHDC1 GTPBP10 TMEM14C RNASEH1 ACADM HTRA2 PRDX6 TRIAP1 THG1L MSRA UQCRC1 CRAT BCKDHB TOP1MT UCP2 MRPL24 DIABLO MCEE AK4 COQ10B MISO1 NIPSNAP3B PDE2A AASS NOCT ACAT1 ETFBKMT LETM2 SUCLG1 COX6C GLRX5 ECI2 MRPS17 COQ7 AURKAIP1 TTC19 DARS2 DHRS1 SLC25A1 MFN1 PTCD2 MTX2 SLC25A37 ACSS3 FASTK NLRX1 PMPCB NIT1 DLD OXCT1 LDHD MTX1 TCAIM ACSF2 SERHL2 ATAD3A CYC1 MICU3 MRPS34 SLC25A46 BNIP3 VDAC1 SLC25A28 CHCHD4 MAVS MRPS23 NDUFA8 COX4I1 MRPL23 PMAIP1 PCCB SELENOO MARS2 ABHD10 AHCYL1 NAGS ETFRF1 COX10 ALDH3A2 NDUFAF7 SDHB ETFDH NMNAT3 LYRM4 PDE12 MTFP1 TMEM70 SOD1 AK3 SND1 NIPSNAP1 PXMP4 MRPL44 MTERF4 BCL2L1 GCAT MRPL58 DBT YME1L1 C1QBP ARMC10 MCL1 NDUFS6 ACSF3 NDUFAF3 MRPL37 MRPS22 METAP1D STYXL1 ACSL6 GLOD4 RPUSD4 SIRT3 MRPL49 TXN2 TSPO GCDH NDUFAF8 MTFR1L PIGBOS1 IBA57 NDUFAB1 PPM1K MCRIP2 ACAD8 OXR1 MIPEP COA1 SLC30A9 DMPK IDE RMDN1 MRPL33 NAXE MICOS13 POLRMT COX17 SLC25A51 CKMT2 GPX1 NDUFA13 TIMM13 PLD6 MRPL2 GFM2 OXA1L GRSF1 PPA2 KARS1 TFAM TIMM29 MIEF2 COX14 ATAD1 CPT1B AIFM3 ALDH6A1 TIMM50 FIS1 C5orf63 SUCLA2 FASTKD1 CASP8 MIEF1 SARS2 MRPL55 AKAP1 MUL1 DCXR NDUFB6 ATP5MF NME3 MPC2 CEP89 DNAJC30 NDUFS4 BCL2L2 PCCA OSBPL1A LYRM9 MTERF3 PNPLA8 PRDX2 MSRB2 SAMM50 KMO ISOC2 PDK1 SIRT5 RAB5IF SLC25A38 TIMM21 SNAP29 TMEM205 MPC1 MRPL50 MRPL48 GPT2 DNAJC15 AK2 MRPS25 NDUFS1 AGPAT5 ATP5MC2 CHPT1 MRPL36 MTHFD2L COX19 MCCC1 HINT1 RDH13 HADHB CPT2 SPG7 ALDH1B1 RHOT2 TWNK DDX28 SLC25A22 TOMM70 BOK BCL2L11 CHCHD3 COX7A2L LYRM1 ATP5PD GRPEL2 ACAD10 CYB5B GATM MRM3 SFXN3 MTIF3 SPHK2 CBR4 MTCH2 DMAC2 QDPR NARS2 SFXN5 BCO2 NME6 TMEM177 VDAC2 SLC25A24 SIRT4 PLSCR3 NIT2 ABCB8 OXCT2 ATAD3B MMUT MRPL1 COX16 SDR39U1 ATPAF2 SCO1 MRPS12 ATP5IF1 SQOR POLG MTERF2 MRPL27 DUS2 PRDX5 ATP5F1C SLC25A39 MRPL47 FASTKD5 FASTKD2 SLC25A26 TOMM22 MGST1 L2HGDH DHTKD1 SLC25A41 NDUFC2 HARS2 OGDH C8orf82 COX20 SUPV3L1 PNPO LYRM2 ATP5PO TOMM40L SLC25A29 ATPSCKMT NSUN2 GTPBP3 FDPS MALSU1 MRPL12 PHB2 THEM4 PDF GPAT2 MICU2 COMTD1 IMMT MRPS24 OCIAD2 NDUFAF4 PDSS2 MFN2 PAM16 IDH3B ALDH18A1 ACOT7 COX5A MIGA2 EXOG PRSS35 IVD ACAA1 ALDH5A1 PLPBP STOM OPA1 NDUFB2 ETFB NDUFAF2 ATP23 CHCHD6 UQCR10 TFB2M SCP2 ATP5MC1 RSAD1 DCAKD ACP6 MMAB TIMM10B COQ4 ME2 HSDL1 HADHA TOMM5 OXLD1 NSUN4 SUGCT GLUD1 MPV17L2 SEPTIN4 GSTK1 OAT CASP9 CYP27A1 VWA8 GOLPH3 SYNJ2BP MRPS31 SMIM8 GFER MRPS16 NDUFS8 CBR3 ACAD9 SUCLG2 NUDT5 TST MSRB3 TOMM7 ENDOG GSTZ1 ABAT NUDT19 FASN GLS2 DGUOK ATP5MC3 CLPP ACACB TRMT5 POLDIP2 EHHADH MRS2 DUT PTRH2 MRPL40 BIK MRPL39 COASY MRPS35 AMACR PDK2 SPIRE1 SDHA NNT MTRF1L GSR RFK COA6 SLC25A11 SHMT2 LIPT1 SLC25A42 BAX NDUFA10 AGK MRPS26 HTATIP2 GLYCTK SLC25A23 NTHL1 NDUFA11 MRPS6 MGST3 DNA2 MAIP1 NDUFA5 METTL4 TXNRD2 MICOS10 TIMM17A PIF1 TRMU AARS2 SMIM20 PHYH FASTKD4 TIMM44 NT5DC3 SLC25A3 DMAC2L HSPE1 GDAP1 NBR1 BOLA1 TSFM YRDC DNAJA3 MPST CSKMT SLC25A32 KYAT3 NDUFV3 XPNPEP3 HIBADH OXSM ME3 LDHB ACCS GPAM PCBD2 C6orf136 COA4 SLC25A45 TIMM9 GUF1 DBI PUS1 SLC25A36 ACAA2 HIBCH AGMAT CASP3 MDH2 MRPL38 MRPL19 GUK1 MTFMT MRPS7 NUBPL MRPL54 PINK1 COA5 CMC1 BCKDK SLC25A13 NDUFB10 SERAC1 ARL2 DHODH SETD9 PLGRKT FPGS PRELID3A NLN NDUFA6 MRPL4 MRPS30 SDHAF2 MOCS1 COA7 IDI1 NADK2 UQCRQ TFB1M HSD17B4 PMPCA NDUFB7 AKR7A2 BPHL LRPPRC MIMS2 NT5M MTPAP TMEM186 HDHD3 COQ5 DNLZ TRIT1 GATB IFI27 RHOT1 ACADSB BLOC1S1 SDHAF3 RMND1 PRDX3 NT5DC2 NUDT2 LYPLA1 C15orf61 MUTYH SDSL CHCHD10 ANTKMT MRPL41 NUDT8 PDK4 PRXL2A NDUFB5 NDUFAF1 ALKBH1 RDH14 HADH TRNT1 ANGEL2 FAHD1 GATC UQCRB TOMM34 NGRN THEM5 AFG3L2 AFG1L PITRM1 MTG2 CPOX RBFA MRPL42 FAM162A UNG ADHFE1 HSDL2 SLC25A35 HSD17B8 CDK5RAP1 SLC25A4 MTHFD1L SARDH COQ8B PRELID1 METTL15 COX6B2 STOML2 NDUFA12 LYPLAL1 MRPS18A CMC2 CPT1C NDUFS2 ADCK1 ABCD2 FARS2 RIDA COX18 ABHD11 MRPL14 TIMM22 ATP5F1E ACOT11 ETHE1 LYRM7 ECH1 ACOT2 SLC25A34 D2HGDH SMDT1 GRHPR NDUFS5 MTIF2 CLPB RMDN3 MCUB ACADS MRPL32 SLC25A15 HEMK1 RARS2 MRPL35 TOP3A PARS2 TMEM143 NDUFA7 MRPS9 COXFA4 NIPSNAP2 SFXN4 PUSL1 DNAJC4 PDPR DGLUCY MARCHF5 POLB ECI1 AUH TOMM20 GFM1 HIGD2A NDUFV2 DLST TMEM65 ATPAF1 COX8A FDX1 MRPS18C MRPL57 PICK1 MCCC2 CCDC90B CCDC127 BCL2L13 MRPL34 DHRS7B FOXRED1 NME4 PARL FBXL4 LIAS ISCU GPX4 AIFM2 ARF5 NDUFA9 ALDH2 SLC25A27 STARD7 ACSL1 MTFR1 PCK2 PDP1 NIPSNAP3A COQ10A MRPL21 ALKBH7 BCL2A1 ALDH4A1 COQ8A GOT2 BBC3 COX15 IDH2 ISCA1 AGPAT4 CMPK2 CHCHD5 PPOX MRPL53 DTYMK ATP5F1D CLPX BCKDHA FMC1 PTCD3 TRMT10C TRAP1 SPRYD4 ACADVL PYCR2 EARS2 ACOT13 DECR1 HSCB QRSL1 TIMCC OMA1 PPIF ACLY SLC25A25 ECHS1 NUDT13 NDUFAF6 BCS1L PGS1 CPT1A MLYCD LAP3 CHCHD7 SLC25A16 GLRX2 MRPL9 COX6B1 RPUSD3 DMAC1 MFF TEFM OCIAD1 OGG1 NDUFB9 PARK7 MTG1 MRPL17 ADCK5 RPIA BCL2 MTARC1 MRM2 NDUFS7 COX11 UCP3 DNM1L GRPEL1 LONP1 EPHX2 MTX3 NUDT6 NDUFC1 MTRF1 ECSIT DELE1 PANK2 EFHD1 TUFM NFU1 SLC25A40 MRPL52 BAD LACTB2 PTPMT1 YARS2 FTH1 HDHD5 NUDT9 TIMMDC1 BOLA3 ACSM3 RAB24 PNPT1 MTCH1 NDUFA2 PAICS ALDH9A1 LIPT2 NIF3L1 LACTB MRPS11 KGD4 REXO2 IARS2 MRPS14 GLS PDHB HEBP1 LARS2 USP30 CYB5R3 SPTLC2 LETMD1 GPD2 SPATA20 CHCHD2 EXD2 MRPL22 OXNAD1 ATP5MG UQCC1 GLDC LIG3 ATP5F1A NDUFB8 COQ2 DHRS4 NOA1 FAM185A NDUFA3 SURF1 TDRKH ECHDC3 UQCRH SLC25A30 MMAA CYCS ALAS1 BID FHIT IDH3A ALDH7A1 SFXN1 FASTKD3 WARS2 MMADHC MECR MRPL16 UQCRC2 METTL5 CYP24A1 BNIP3L VARS2 MRPS33 IMMP2L PGAM5 MRPL18 MTHFD2 MRPS15 MRPL13 STX17 ABCD3 MRPL51 MRPL20 BDH1 PREPL UQCC3 COMT DAP3 METTL17 CRYZ APEX1 UQCC2 MTRES1 SLC8B1 CROT ECHDC2 PNKD MRPS10 RTN4IP1 BCAT2 PET100 BAK1 ASPNAT ADCY10 MTARC2 CLYBL SLC25A12 MRPL43 CHDH SDHAF1 MRPL28 HMGCL NSUN3 RTL10 NDUFAF5 TXNRD1 CYP11A1 TAMM41 AMT CRLS1 FDXR TRMT61B PTCD1 FECH HIGD1A PRIMPOL ETFA CRY1 NRDC SLC25A19 PISD DLAT SFXN2 SDHC MTHFS MIMS1 GARS1 COQ3 METTL8 YBEY PDSS1 AKAP10 MRPL10 MTO1 PDHX TMEM126B CISD1 POLG2 ACSM1 MRPL15 PPTC7 TK2 GHITM CARS2 ADCK2 ISCA2 PTGES2 SLC25A44 THNSL1 ACSS1 COQ9 CAT

Column: tvst-15-1-7_s005.xlsx-Table_S7-Unnamed_23
Genes (905): NDUFS2 SARDH TOMM70 KMO METTL5 ALDH1B1 OCIAD1 OGG1 NDUFV2 NIF3L1 BNIP3L SLC25A23 ATP5MG REXO2 DNA2 PCCA ALDH9A1 GFER SDR39U1 GSTZ1 NAGS IBA57 ACSM3 COQ8B DUS2 FECH CPT2 FBXL4 IDH3A CSKMT FASN NDUFB9 NUDT6 CASP3 MCL1 MRPS9 MRPL47 ACAD10 CYB5R3 PGS1 TRNT1 IDH2 ATAD3B QDPR MRPS31 MGST1 BCL2A1 ELAC2 CYP24A1 CBR3 PMAIP1 PIGBOS1 GLDC ACSS3 PRDX2 GCDH MRPL41 SDHAF2 TOMM7 SLC25A30 TRMU SMDT1 DECR1 AIFM2 MRPL19 SERHL2 HMGCL GCAT HAGH SLC25A24 COX11 BCL2L1 MTO1 TRMT10C OAT MTHFS GTPBP10 MTFR1L CHCHD5 PHB2 MTERF4 COXFA4 NUDT5 PHYH ATP23 NDUFC2 MRPS35 ABHD10 SPG7 TEFM TAMM41 OSBPL1A SLC25A4 BPHL SUGCT ETFDH BCL2L13 METTL15 NDUFB1 MRPL24 PAICS SLC30A9 STOM CRLS1 ACP6 CROT MCCC2 MMADHC TRMT5 ATAD1 DARS2 VWA8 SLC25A36 EXOG RARS2 SDHA LYRM7 TMEM186 YME1L1 TMEM126B DBI SHMT2 MICOS13 HDHD5 C1QBP ATP5F1C MICU2 BOK WARS2 TMEM70 LYRM9 MRPL39 MRPS14 MRPL1 COMT VDAC2 MRPL44 HARS2 DMAC2L FIS1 PARK7 OMA1 PRSS35 AGPAT5 MTHFD2 MCEE MTFP1 SDSL PTGES2 PNKD MRPL23 HDHD3 MCUB GUF1 ISCA2 TIMM9 PDK4 THEM4 NOA1 TOP3A CKMT2 MCRIP2 TRIT1 TIMM10 PINK1 NDUFA11 MICU3 MRPL37 MRPS22 SFXN2 CARS2 RBFA NDUFB6 SPIRE1 AUH MRPL22 UQCC3 D2HGDH LYRM4 PRDX3 SLC25A28 OCIAD2 FOXRED1 ADCK5 NDUFA5 MRPL58 POLG2 MGME1 MCCC1 PGAM5 DMPK GRPEL2 CBR4 NDUFAF1 PANK2 ABCB8 PRORP CHCHD2 RDH13 SLC25A26 COA6 IDH3B BCS1L TDRKH ABHD11 PPA2 RSAD1 UQCRH MRPS10 NSUN4 COA1 MIEF2 NBR1 CISD1 NIT2 PLGRKT HIBCH TSTD1 PLPBP NSUN2 MRPS17 TUFM BLOC1S1 DCXR TMEM143 FXN DIABLO MPC2 RFK SLC25A51 MTCH1 COQ6 MTRES1 GLOD4 MRPL52 DNAJC30 LYPLA1 EPHX2 MRPS30 METTL4 DNM1L MARS2 UQCRB CMC2 HINT1 MRPS16 COQ8A BCAT2 PDHX HEBP1 COX10 HSCB MUTYH MRPS34 MSRB2 MMAA NDUFV3 MRPL9 GRSF1 DNAJC15 UQCC1 HEMK1 CMPK2 PLSCR3 SLC25A37 TIMCC MTX1 SLC8B1 PDP1 ALDH7A1 SLC25A25 MRPS18A ACOT13 TOMM20 IMMT GSTK1 SFXN3 THNSL1 CHPT1 PTPMT1 BOLA3 PARS2 PRIMPOL UCP3 IDI1 SLC25A1 RMND1 USP30 SLC25A40 RAB24 ATPSCKMT PTCD1 MARCHF5 ACADVL C15orf61 SLC25A42 NDUFAF7 GRPEL1 ALDH3A2 NDUFS7 SQOR DNAJC4 GLRX2 CRYZ MRPL2 DGUOK NUDT2 FPGS EARS2 ENDOG FASTKD4 PDF MRPS11 ALDH2 NDUFAB1 METTL8 ECI2 RMDN3 ETFRF1 NUDT19 SERAC1 ATP5F1A CHCHD4 ME3 NDUFA9 ADCK2 LYRM2 MTX2 PET100 DHODH ABCD3 BCKDHB CAT LYPLAL1 LDHD FAM185A SND1 NDUFC1 GPAM TOP1MT ECHDC2 MRPL10 ATPAF1 MFN1 SPHK2 MRPL35 PNPLA8 KYAT3 SDHC CYCS GLS2 POLB PYCR2 DELE1 DHRS7B NGRN COQ5 NIPSNAP3B PISD ATP5MC1 PPTC7 ALKBH7 COX6B2 NME4 NDUFS8 NIPSNAP3A NMNAT3 MTERF2 HTRA2 CYP11A1 PAM16 SURF1 FDX1 SLC25A15 PITRM1 SCP2 AMT MIGA2 MTERF3 IARS2 SNAP29 DLST NFU1 TIMM44 NT5DC3 SAMM50 CHCHD10 ISCA1 MRPL27 NDUFS1 MRPS33 MRPS12 POLRMT PTCD2 TIMM50 AKAP10 YRDC PDSS2 NDUFAF2 TARS2 ALDH18A1 SUCLG2 NDUFB8 SLC25A29 NDUFB2 TMEM65 GLRX5 SLC25A32 ACADSB OXSM SLC25A39 MIEF1 ANTKMT NOCT THEM5 MIMS1 AKR7A2 PRXL2A COX17 TMEM177 SLC25A46 BOLA1 MRPL53 METAP1D DMAC1 FASTK PTCD3 NUDT8 NT5DC2 PRELID1 SCO1 EXD2 NDUFAF3 NRDC MIPEP ECI1 MAVS STARD7 ACOT7 FASTKD2 ADCY10 TOMM5 SLC25A44 MGST3 GLYCTK LRPPRC GPD2 MSRB3 TOMM22 ACCS GARS1 NDUFA8 MISO1 MTARC2 TIMM21 SLC25A41 COQ3 DLD FARS2 LETMD1 SIRT3 TRIAP1 MFF ECH1 ADCK1 AARS2 MTFR1 BNIP3 ECSIT CASP9 RDH14 UNG RPIA UQCC2 NDUFA10 TIMMDC1 ECHDC1 CLYBL GATM DCAKD SOD1 CRY1 NTHL1 KARS1 AK2 MRPL32 COA5 NDUFA12 CEP89 DUT LIG3 MTFMT TCAIM CCDC127 OGDH ATP5F1D PDPR MMUT RNASEH1 PMPCA TTC19 C6orf136 TIMM13 RTN4IP1 GUK1 NDUFAF8 LDHB FTH1 RAB5IF NT5M AK3 DDX28 FASTKD5 MRPS26 DHRS1 AASS ECHS1 ACOT11 BID NDUFS4 GDAP1 GTPBP3 ACADS YBEY GPAT2 RTL10 PTRH2 METTL17 RHOT1 SDHAF1 RPUSD3 TXNRD2 GATC PDE2A AGPAT4 ATP5MF UQCRC2 COX16 SUCLG1 GPX4 HIBADH OXLD1 NME6 HSPE1 MICOS10 ARMC10 GOLPH3 BCL2L11 PUSL1 ACSL6 ACSF2 VDAC1 ACSF3 DNLZ NDUFB7 COASY LACTB2 MPC1 ALDH4A1 ETFA BCKDK CCDC90B CHDH MRPL33 MRS2 MLYCD PREPL GFM1 MTHFD2L GFM2 BAD PDE12 ATP5PD MRPL18 RMDN1 MSRA TIMM17A AGK HIGD1A PDK2 RPUSD4 NUBPL LARS2 SELENOO ATPAF2 PDSS1 MAIP1 MIMS2 LYRM1 DHRS4 AFG1L SLC25A13 COX7A2L ERAL1 PCK2 MRPL34 ME2 ACAD8 COQ4 HSDL1 ACAD9 MTIF3 MTCH2 OXNAD1 GATB BDH1 FDPS PNPO PPOX COMTD1 IVD MPST COX18 ASPNAT IMMP2L BCL2L2 MRPL40 CLPP ETHE1 OXA1L SPTLC2 ETFBKMT MRPL14 MTARC1 NIT1 FASTKD1 SEPTIN4 SLC25A3 NDUFB5 GSR NDUFB10 ACSM1 MTRF1 ACLY NDUFS5 DTYMK ATAD3A UQCRQ FHIT COX6C RIDA COA4 ACACB MTG1 HADH COQ10B MRPL51 COX5A NDUFS6 STX17 LETM2 C8orf82 DAP3 TSPO NDUFA2 FDXR IFI27 NME3 ACOT2 AKAP1 NDUFA13 SLC25A12 COQ10A NAXD HSD17B4 SFXN1 NDUFAF4 ARF5 ETFB QRSL1 LIAS AURKAIP1 ATP5IF1 PDHB MRPL43 TXNRD1 SLC25A27 ACADM TMEM14C SLC25A22 MTPAP BAK1 NDUFA6 PIF1 MRPS24 COX8A SMIM20 CPT1A MRPS18C MRPL57 DGLUCY MRPL48 PXMP4 SYNJ2BP GLUD1 SPRYD4 SLC25A16 TOMM34 THG1L NSUN3 SUOX BCKDHA MTRF1L DHTKD1 GPT2 COA7 TRMT61B MRPL12 PRDX6 PPM1K ATP5F1E SLC25A38 YARS2 BCO2 MRPL13 TIMM10B CHCHD3 ADHFE1 SLC25A35 MPV17L2 HADHA COX4I1 MRPS7 SUCLA2 PICK1 BIK CYC1 PCCB MRPL28 DMAC2 HTATIP2 BCL2 MRPL55 ACAA2 MDH2 PRELID3A L2HGDH UQCR10 MRPL16 SPATA20 HSDL2 TIMM29 HSD17B8 UQCRC1 MRPL21 MRPS15 SARS2 COX6B1 HADHB ATP5PO SLC25A34 TOMM40L MUL1 COX15 PPIF MRPS25 BAX MRPL42 NDUFA3 TWNK BBC3 HIGD2A NUDT13 MTG2 OPA1 TFB1M ATP5MC3 NLRX1 GPX1 MTHFD1L FAM162A UCP2 ACAA1 COQ2 ACAT1 TMEM205 PCBD2 LIPT2 CASP8 COQ9 ARL2 PDK1 FMC1 CLPX NDUFAF5 DNAJA3 COX20 NLN EHHADH GLS PUS1 MRPL15 CRAT CPT1C AGMAT SDHAF3 SDHB ISOC2 NADK2 MRM2 PMPCB STYXL1 TRAP1 FAHD1 SETD9 CDK5RAP1 MRM3 MOCS1 MICU1 MRPL20 SLC25A11 MMAB ATP5MC2 MECR NDUFA7 NDUFAF6 PNPT1 MFN2 CHCHD6 IDE ECHDC3 ALAS1 SIRT5 AFG3L2 CYB5B MRPL17 GOT2 LAP3 ACSS1 ACSL1 NIPSNAP2 COX14 TFAM TXN2 PARL VARS2 SLC25A45 CHCHD7 KGD4 AK4 CPOX MRPL4 ANGEL2 ALKBH1 OXR1 LIPT1 XPNPEP3 OXCT2 SFXN4 MRPL49 EFHD1 POLG NIPSNAP1 TIMM22 AMACR TST AHCYL1 TK2 CPT1B SIRT4 CLPB SMIM8 ALDH6A1 MTX3 RHOT2 PLD6 ABCD2 ISCU ALDH5A1 MRPL54 DBT MRPL38 SUPV3L1 COX19 PRDX5 LONP1 DLAT TSFM GHITM MRPL50 CMC1 MRPS23 AIFM3 TFB2M STOML2 OXCT1 MRPL36 NUDT9 COQ7 C5orf63 NNT NAXE CYP27A1 LACTB POLDIP2 ABAT MRPS6 NARS2 SLC25A19 SFXN5 GRHPR MALSU1 FASTKD3 MTIF2 APEX1

Column: tvst-15-1-7_s006.xlsx-Table_S8-Table_S8_Complete_results_of_pQTL_analysis_in_the_ukb-d-367_1_cohort; tvst-15-1-7_s007.xlsx-Table_S10-Table_S10_Validation_of_pQTL_analysis_in_the_Finngen_H7_MYOPIA_cohort
Genes (64): SNAP29 ECI2 LAP3 THG1L MPST BCAT2 PPA2 FH DTYMK ECH1 MCCD1 RPIA HIBCH LYPLAL1 SCO2 PARK7 SPHK2 CRYZ MTHFD2 FAM162A ABHD10 GLRX2 NFU1 NUDT9 PCBD2 ACADM SPATA20 PDK2 CPOX DCXR PDK1 BPHL GCDH FABP1 DBI ACOT13 QDPR NIT2 MCEE MCL1 SARS2 HADH FHIT AK2 GRPEL1 ACSF2 COMT CASP3 BOLA1 HINT1 DARS2 CHCHD10 AKR7A2 TSTD1 CKMT2 FASN CBR3 ACP6 BID ACAA1 OXSM GUK1 BOLA3 PAICS

Column: tvst-15-1-7_s008.xlsx-Table_S11-Table_S11_Integrating_mQTL_and_eQTL_analyses; tvst-15-1-7_s008.xlsx-Table_S11-Unnamed_6
Genes (571): DGLUCY COX15 ALDH1B1 BCO2 PNPT1 MRPL1 GLS2 TOMM5 ATP5MG FXN LAP3 CRAT NAXE DNAJC15 UNG DIABLO ACACB NDUFS2 NRDC MIGA2 MARCHF5 MTIF2 MRPS30 ACAD9 NUDT8 SIRT4 MRPS22 FTH1 MRPL52 NDUFA5 CHCHD2 COA1 YARS2 PRSS35 PCK2 BNIP3L BNIP3 TRMT10C DHRS1 FIS1 TWNK ARF5 PDSS1 LYRM2 ABCD2 MRPL36 TARS2 NDUFAF3 COQ8A ALDH6A1 ALDH9A1 SFXN1 HTRA2 ALDH5A1 MRPS18C THEM5 SLC25A4 SLC25A28 MRPL49 PRDX3 TOMM7 ACADS COX14 ACSL6 EXOG COQ3 PNPLA8 AKR7A2 DBI ADCK5 PREPL NUDT9 C5orf63 MRPL41 ACSS3 ETFBKMT ALDH7A1 PINK1 GLYCTK CHDH LIPT2 CYP27A1 GUK1 MTIF3 TRMT61B CHPT1 SDR39U1 NDUFB8 DNLZ CPT2 NIT2 PPIF SDHC PLPBP PAICS SLC25A46 NDUFA8 D2HGDH ARMC10 LETM2 HIBADH COA4 MRPL24 TRIAP1 PGAM5 TIMCC MTO1 NDUFAF6 GTPBP10 MICOS10 ECHDC1 NUDT5 NDUFB2 TAMM41 UQCC2 NFU1 BAD OMA1 VARS2 MRPS33 LDHB MTCH1 MRPL35 THEM4 CISD1 MRPL32 NARS2 ADCK1 COQ4 METTL5 TOMM70 OXA1L PDK4 NDUFA12 MRPL42 SARDH CHCHD5 NDUFB1 TMEM126B SLC25A38 SLC25A27 AMT UCP3 COQ10A LIAS NT5DC2 NNT ECHDC2 METAP1D HSD17B8 NMNAT3 WARS2 BCKDHB NDUFAF4 GFM1 ISCU PARK7 COA7 SLC25A22 UQCRC1 IMMT FASTK HADHB DECR1 PPOX SFXN5 SDHAF2 IBA57 MSRA ALAS1 HINT1 HMGCL NDUFB9 TRIT1 MRPL21 GHITM PPA2 NDUFS6 MGST1 MTERF3 NDUFA2 TCAIM PMPCA ACP6 MRPL19 ADCK2 L2HGDH PRDX6 SUCLG1 EXD2 ISCA1 CCDC90B SLC25A15 AARS2 ALDH2 METTL17 IDI1 HSDL2 GRPEL2 USP30 LYPLA1 CLPB DLST MRPS24 COA6 NDUFA10 ACAD8 AASS MTCH2 DNAJC30 TIMMDC1 MRPL37 EFHD1 AK3 DGUOK MRPS35 SDHA STARD7 PRDX5 LARS2 FPGS MAIP1 MRPS9 PRELID1 CPT1A FASTKD1 SLC25A12 GPD2 OXNAD1 GRPEL1 CROT MFF PCBD2 AGK NIT1 OXCT1 BDH1 ECHDC3 AGMAT GUF1 CASP9 DHRS4 NAXD ACSL1 CAT SPTLC2 MCEE BPHL MRPL14 SLC25A34 PPM1K GLRX2 MUL1 NLN YME1L1 PTCD2 GLRX5 PTCD3 MRPL55 LYRM7 LYRM4 SUOX MRPS25 BOK ARL2 AURKAIP1 PTPMT1 MRPS10 PDHB PDE12 OCIAD2 STOM MRPL16 ACAT1 LRPPRC TSTD1 STYXL1 RPUSD4 MCCC1 MRPS16 FOXRED1 QDPR MPC2 MDH2 TDRKH OXR1 COX8A BCL2L11 FAM185A METTL8 GLS NSUN2 NDUFB6 GPAM SUCLG2 MRS2 PARS2 AFG1L COX16 NIF3L1 TIMM10B SLC25A40 RDH14 VDAC1 ACOT2 SLC30A9 SLC25A13 QRSL1 MRPL18 SLC25A36 SLC25A30 EPHX2 FASTKD4 MGST3 STX17 BCL2L2 MOCS1 HEMK1 PUS1 SLC25A37 SHMT2 COXFA4 BLOC1S1 HIBCH PUSL1 SUCLA2 BOLA3 BAK1 MCL1 PHB2 DHTKD1 THNSL1 DAP3 MFN2 AMACR BOLA1 MTHFD2 COX19 NIPSNAP3A NOA1 PDP1 AIFM2 CLYBL CCDC127 COX17 DLAT HADHA SDHB SLC25A26 COQ2 ASPNAT SLC8B1 UCP2 HTATIP2 ATAD1 AGPAT4 TMEM65 SLC25A16 HADH MRPL44 NME6 RPIA DNAJC4 UQCRQ DNM1L FBXL4 SUPV3L1 PMPCB RFK RNASEH1 MRPL20 MMADHC MTX1 SLC25A45 PYCR2 TRNT1 FDX1 CHCHD4 MRPL13 MTG1 SURF1 DNA2 C8orf82 PNKD ACAA1 CMPK2 CPOX MTRES1 ENDOG NDUFS8 MRPS15 NDUFA9 ECHS1 HDHD3 PLGRKT LETMD1 MRPL53 SIRT3 MRPS14 ADHFE1 CARS2 NT5DC3 TFB1M ECI2 CASP8 SND1 MRPL9 RARS2 GOLPH3 TFAM MRPL33 ADCY10 PCCA ACOT7 RAB24 PDK1 CYC1 VDAC2 SLC25A25 ACAD10 FARS2 CBR4 MSRB3 NDUFB5 PTCD1 PITRM1 ABCB8 MRPL43 HARS2 DTYMK MRPL50 SYNJ2BP SPRYD4 SLC25A44 PDE2A FAM162A MCCC2 MSRB2 MRPS31 ATP23 COX7A2L ABHD10 PARL MRPL48 MICU1 AGPAT5 REXO2 ABCD3 GLUD1 GPX1 SFXN4 OGG1 MRPL2 MTARC2 NIPSNAP2 APEX1 TXNRD1 MTRF1 NOCT RTN4IP1 COQ6 TMEM70 ALDH4A1 ACADM MFN1 HEBP1 MRPL23 AK4 IARS2 ABHD11 GRHPR VWA8 ATP5MC3 IDE OCIAD1 UQCRH ACADSB MRPS17 ALKBH1 ATP5MF PPTC7 SCP2 MISO1 MRPL17 NIPSNAP3B OAT C6orf136 FDPS SLC25A29 NUDT13 PRIMPOL MUTYH COQ5 NLRX1 HSD17B4 SLC25A24 TOP1MT BCS1L OGDH ACOT11 GPAT2 TMEM177 MRPL51 SDSL DELE1 NDUFS5 GATC CKMT2 ATAD3A OPA1 GSR CHCHD3 SFXN2 MTX3 CMC1 TIMM17A MTX2 OXCT2 MTPAP MMAB SMIM8 LYPLAL1 IFI27 PHYH SDHAF3 PDSS2 NSUN4 MRPL47 DARS2 RMND1 UQCC3 ISCA2 PTGES2 ALDH18A1 MTFR1 MRPS18A MTERF4 TSFM SLC25A51 DLD ME3 GSTZ1 FHIT CASP3 RPUSD3 GLDC ACCS PDHX ATPAF1 ACOT13 CRYZ MTHFD1L UQCRB TOMM20 TIMM10 MTARC1 CHCHD6 MRPL15 ATAD3B DMAC2L HIGD2A NDUFC1 TOMM40L THG1L MALSU1 CSKMT NDUFC2 SFXN3 GDAP1 SIRT5 COMTD1

Column: tvst-15-1-7_s008.xlsx-Table_S11-Unnamed_27
Genes (572): PARS2 FOXRED1 SLC25A24 OXCT1 HARS2 WARS2 ACAD9 MTX2 ABCD2 CHCHD6 CHCHD2 MMAB SLC8B1 GHITM ACOT13 TMEM126B MRPL32 MTRES1 MTERF3 MRPL55 BNIP3L NUDT8 ETFBKMT UQCC2 ATPAF1 ACADSB UQCRC1 DNA2 PRDX5 DNAJC4 STX17 TXNRD1 DGLUCY CYC1 LRPPRC GLUD1 THEM4 NOA1 NDUFAF6 FARS2 MRPS15 MRPL53 PRDX3 AMACR ECHDC2 PGAM5 DHRS1 ACOT7 ADCK2 GTPBP10 DMAC2L FHIT CPOX ALDH1B1 MRPS24 MRPL43 TRIT1 USP30 BOLA1 MMADHC HADHB SLC25A28 MUL1 CASP8 CHCHD4 BOLA3 CASP9 NIPSNAP3B MTRF1 MRPS30 NAXE ALDH7A1 NDUFB2 COQ3 C6orf136 NIF3L1 NIT2 TCAIM SLC25A36 LAP3 MALSU1 ADCK5 FASTK CBR4 CPT1A YARS2 LIPT2 BCKDHB SFXN5 ACAD8 AURKAIP1 GLYCTK HEMK1 SLC25A13 HADHA SLC25A45 SLC25A12 D2HGDH ENDOG GPX1 TSFM AK4 NSUN4 MRPS22 NUDT5 HIGD2A MSRB3 TIMM17A LYRM2 MTERF4 CCDC127 FASTKD4 AMT ARMC10 MRPL33 PTGES2 IFI27 PINK1 MTIF2 TOMM70 DHRS4 TMEM65 NDUFB5 SLC25A46 NDUFS2 EFHD1 PPTC7 SDHAF2 SMIM8 MTCH1 SIRT3 DARS2 MTCH2 SLC25A22 APEX1 PTPMT1 DGUOK LETMD1 MRPL44 AGPAT4 HTATIP2 CYP27A1 DIABLO OXR1 ACSS3 MRPS16 GPAM BCO2 CMC1 MTIF3 PAICS SLC25A51 NDUFB6 THNSL1 UQCC3 STYXL1 MRPL49 NDUFC1 UCP2 MRPS9 BCL2L11 FASTKD1 SLC25A16 GFM1 ALAS1 MRPL47 PDSS2 PMPCB SDHA MRPL36 AASS MOCS1 MRPL16 TOMM20 PRELID1 TSTD1 NDUFC2 MICU1 EXOG ATP5MG ACOT2 AK3 HINT1 MTO1 SPTLC2 SND1 CHDH COX14 SLC30A9 MRPS33 ISCA2 PREPL MGST3 RDH14 MTX3 PUS1 PLGRKT SLC25A37 CRAT TOMM5 GLS VDAC2 SLC25A27 LYPLAL1 NDUFB8 GOLPH3 HSDL2 C5orf63 FAM185A ASPNAT DLST CHCHD3 MRPS10 MCL1 MRPL41 VARS2 SDR39U1 CHCHD5 MFN1 OGDH MRPL35 MRPS25 COX19 METTL17 COX16 IMMT NDUFS5 STOM CPT2 RPIA ATP5MC3 TDRKH NIPSNAP3A PDP1 MRPL37 PDHX PTCD1 NARS2 SLC25A26 ALDH6A1 PDK4 COQ5 GPD2 PRIMPOL COX17 LETM2 NIT1 NDUFA9 ECHDC3 ADCY10 COQ4 DBI COQ10A MRPL1 BCS1L SIRT4 FXN BNIP3 RAB24 PARK7 SUCLG2 SLC25A15 SFXN2 PPA2 ABCB8 DNAJC30 MRPL17 FBXL4 DECR1 HMGCL SUCLA2 ATAD1 PDK1 SHMT2 OPA1 PTCD2 LIAS TMEM177 BOK ADHFE1 RTN4IP1 SUPV3L1 ATAD3A NSUN2 GRPEL2 NDUFB1 MRPS18A ACADM DNAJC15 MFN2 OXCT2 MUTYH ACADS NDUFA2 OGG1 GATC ABHD11 PNPLA8 MRPL24 FIS1 PTCD3 NOCT CARS2 COA4 THEM5 AGMAT PNPT1 NT5DC3 GPAT2 HSD17B4 ACCS BCL2L2 TIMM10B HIBCH MRPL13 ISCU L2HGDH ACSL1 RPUSD4 ISCA1 MRS2 VDAC1 MPC2 SDSL CMPK2 BPHL SCP2 SDHB CRYZ TRMT10C SIRT5 OXA1L NRDC HTRA2 ACOT11 MRPL15 NLRX1 THG1L SARDH FDX1 MRPL50 MFF BDH1 IBA57 MTHFD1L REXO2 PYCR2 SDHC MTPAP NNT CLPB TOMM40L CROT BLOC1S1 ARL2 SLC25A34 ALDH2 MSRA PDE12 MRPL2 ATP5MF TARS2 SFXN4 BAD MRPL23 DNLZ SYNJ2BP MRPL20 CCDC90B NT5DC2 SUCLG1 PRDX6 PITRM1 TRMT61B COXFA4 GSTZ1 TIMM10 MCCC2 DNM1L NUDT13 TOMM7 GLS2 MGST1 MRPS17 SFXN3 COA6 RARS2 UQCRB MSRB2 MRPL48 PPOX TOP1MT ECI2 COQ8A HSD17B8 FAM162A SLC25A38 NAXD SLC25A44 OCIAD2 ECHDC1 MARCHF5 RPUSD3 TAMM41 NDUFA10 NME6 SFXN1 ARF5 COA1 SLC25A25 MTFR1 VWA8 MTHFD2 ABHD10 ATP23 NDUFAF3 GLRX2 FDPS SLC25A40 UQCRH NDUFA5 ACAD10 GUF1 RNASEH1 AFG1L CSKMT MRPS31 NMNAT3 HIBADH ATAD3B OMA1 GLRX5 MRPL51 METTL5 PNKD ADCK1 ALDH9A1 ACAA1 IDI1 GRHPR AGPAT5 COX15 ABCD3 GDAP1 GLDC MRPL21 PRSS35 MRPL19 NDUFS6 MCEE AKR7A2 ACP6 NFU1 TWNK C8orf82 COA7 PHB2 DHTKD1 PCK2 TRNT1 DELE1 DTYMK PUSL1 PPIF UCP3 STARD7 SPRYD4 SURF1 ACSL6 LOC107986346 DAP3 QRSL1 COX7A2L CAT AIFM2 SDHAF3 SLC25A30 SLC25A4 OXNAD1 MIGA2 UQCRQ ME3 OAT MCCC1 RFK ACACB MTX1 NIPSNAP2 GRPEL1 DLD GSR TFB1M METTL8 NLN ALKBH1 PMPCA MRPS35 TIMCC PHYH NDUFB9 PDE2A IARS2 COX8A HEBP1 HADH MICOS10 MTG1 SUOX NDUFS8 NDUFA12 FPGS MTARC2 IDE COQ6 PARL METAP1D COQ2 PDSS1 MDH2 MRPS18C PDHB RMND1 MRPL9 MISO1 ECHS1 NDUFAF4 UNG FTH1 MTARC1 TRIAP1 BAK1 EXD2 ALDH5A1 ACAT1 MRPL52 PCBD2 AARS2 MAIP1 QDPR CKMT2 PCCA OCIAD1 COMTD1 LYPLA1 NUDT9 CASP3 PPM1K LYRM7 ALDH4A1 SLC25A29 EPHX2 DLAT YME1L1 TFAM MRPL14 GUK1 TMEM70 LARS2 CLYBL HDHD3 PLPBP CHPT1 CISD1 ALDH18A1 MRPL42 LYRM4 MRPS14 LDHB TIMMDC1 AGK NDUFA8 MRPL18
